Paper: PMC10512069
Source: Rummagene, which extracts columns of genes from supplementary tables. Genes are given as human symbols even where the study used another organism, and not in the table's order.

Column: fphar-14-1257289.nxml--Gene
Caption: obtained a total of 18 DEGs, including 17 upregulated genes and 1 downregulated gene (**Table 2**)  DEGs of OeCCR9HMGCS1CHI3L2MSMO1C6orf223MVDCCR9ASS1RUSC1-AS1EGR1RAB33AACSS2CD69SMG1P5AP001469.1AL034397.3TTLL9KANK4DCLK2
Genes (8): ACTB, CCR9, GAPDH, HMGCR, HMGCS1, MSMO1, MVD, SREBF2

Column: fphar-14-1257289.nxml--Gene_Id; fphar-14-1257289.nxml--Gene_name
Genes (13): ACSS2, ASS1, CCR9, CD69, CHI3L2, DCLK2, EGR1, HMGCS1, KANK4, MSMO1, MVD, RAB33A, TTLL9
